Paper: PMC6755913
Source: Rummagene, which extracts columns of genes from supplementary tables. Genes are given as human symbols even where the study used another organism, and not in the table's order.

Column: NIHMS1519939-supplement-2.xlsx-Supp_Table_1_SCCOHT-1_Proteomic-Unnamed_3
Caption: from SCCOHT-1 nuclear extracts and subjected eluted proteins to mass-spectrometry-based proteomic analysis (Figure 1B, **Supplementary Table 1**)
Genes (350): IGF2BP2, TUBB3, UQCR10, PPP1CA, ZNF280C, ZNF384, TOP2A, NUMA1, IGF2BP1, XRCC6, RPS7, FTSJ3, PGAM5, GNL3, H2AC4, H2BC1, ZNF800, SSR4, TOP2B, SYNCRIP, ARHGEF6, HMG20A, H1-10, NIP7, WDR5, ECH1, RPS19BP1, GAPDH, HNRNPC, CHLSN, ACTA2, NOP56, RPL17, MAP4, ZCCHC8, EEF1A1, SLTM, UQCRC2, HDAC1, RPLP2, RPL26L1, ILF2, EEF1B2, RBM39, NUCLEOLIN, HNRNPUL2, SRSF6, FLNA, TUBA1B, SMARCA1, H1-2, TRPV1, RPS2, DHX30, RPL18, AMBP, RBM28, C1orf35, OR8J1, PWP1, MAFG, SPOUT1, RBM34, RPS3, HP1BP3, HSPA5, RUVBL1, RPS19, TTF1, CEBPZ, FBL, RPL35, RIOX1, DDX54, SSH1, HNRNPK, RBM14, CCDC86, SRSF3, GGCX, RPS23, H1-1, IMP3, RPF2, CCDC137, RPLP0, CEBPB, LAS1L, TJP2, DDX3X, NOC3L, RPL10A, RPS3A, RPL10, H1-5, RPL12, THRAP3, DIMT1, TARS1, TUBB1, SNU13, MAK16, PRP4K, RPL36, RPL14, RSF1, FUS, PDCD11, SRPRA, RPP38, NGDN, DRG1, PHF14, IMP4, RBMX, RPS13, H2AC1, ZC3H18, POLDIP3, DHX33, EEF1D, SAP18, NHP2, PCSK9, KTN1, GSTP1, ZCCHC10, DDX1, MCM7, RPL30, TRIM28, AATF, C11orf98, RPS25, LRFN2, HNRNPH1, SMARCA5, HNRNPAB, RPL29, CREB1, RPS6, PRSS1, ZNF512, NOM1, PRPF6, SRRM1, HSPA1L, DDX6, GTPBP4, HNRNPA3, IGLL5, TRA2B, RPL9, PRKDC, NSA2, RPS27L, RPL15, TFAM, ARHGEF7, RNPS1, COIL, SAFB, NSD2, ZC3HAV1, TUBA1A, EFTUD2, SNRPE, EIF6, HNRNPR, DDX39B, NOP58, SRSF9, DDX31, RPS29, TCF20, ADAR, FXR1, H3-4, SRRM2, HSPA9, MRPL11, SSBP1, STAU1, RBM6, MECP2, DHX15, DDX10, XRCC5, RPL34, RPL18A, ZNF326, EIF4A1, PABPC1, RPL3, RPS14, TENT4B, KRR1, DDX27, DDX21, RPL27A, DDX17, PARP1, FMR1, RPL23A, RRP8, ERH, CDC5L, SURF6, DDX24, NIFK, NAA50, SLC25A6, PSPC1, ALYREF, GIT1, NONO, CBX5, CBX3, RBM12B, HNRNPD, SNRPD3, RPL28, TARDBP, ELAVL1, HNRNPCL3, CHTOP, TUBB4B, RPS15A, DHX9, ILF3, RPS9, DDX50, PRPF8, RPL6, RPL24, ACTB, CLK1, HNRNPA0, TUBB4A, RPL8, RPL11, GNL2, TUBB2A, DDX5, RPL31, RPL13, GPATCH4, RRS1, SSRP1, H2BC3, FARSA, TUBB6, RUVBL2, RTCB, HNRNPF, FAU, NKAP, TOMM22, NDUFB4, DKC1, MYEF2, RPS18, H4C1, RSL24D1, HNRNPH3, PHIP, IARS1, RPL22, NSUN2, NOP2, RPL21, SRSF4, KNOP1, DDX46, EWSR1, SMC1A, RSL1D1, RPS8, RAN, RPL19, RPL4, RALY, RPS15, RPL5, RPS24, PPP1CC, VIM, CENPV, MTREX, FXR2, UBAP2L, RPS4X, PELP1, RPS5, RPL37A, EBNA1BP2, RPL7A, RPL27, JUN, PRPF4, BRIX1, RPLP1, RPL23, DDX47, IGF2BP3, HNRNPL, HNRNPA1L2, TUBB, HNRNPM, CLK3, PLEC, RPS11, DDX18, SRSF10, SRSF7, HNRNPA1, RRP1B, RPS16, GNL3L, HNRNPU, SFPQ, EEF1G, COL1A1, ATAD3A, GLYR1, RPL7, CHD4, GAR1, PNN, RPS17, MATR3, NKTR, LMNA, CHD2, DDX52, TRA2A, ATAD2, BAZ1B, BCLAF1, TP53BP1, HSPA1A, TUBG1, SF3B3, HSPA8, HNRNPA2B1, EIF4A3, NXN, NPM1, DDX3Y, SUPT16H

Column: NIHMS1519939-supplement-2.xlsx-Supp_Table_1_SCCOHT-1_Proteomic-Unnamed_8
Caption: from SCCOHT-1 nuclear extracts and subjected eluted proteins to mass-spectrometry-based proteomic analysis (Figure 1B, **Supplementary Table 1**)
Genes (400): GTPBP4, CENPV, FIP1L1, PABPC1, SURF6, BUB3, MAK16, GLE1, RPL4, RPL10A, GAK, TUBB, DDX24, BMS1, RPS29, NAA50, TUBG1, DDX10, RPS9, HNRNPU, SRRM2, KNOP1, RPL26L1, PGAM5, NSD2, ELAVL1, RPS11, HMG20A, CHTOP, BOP1, RPL14, RPS7, RRP1B, SMARCD2, CENPC, PRSS3, ZC3HAV1, RPL27A, PRPF19, NUCLEOLIN, PRP4K, BRIX1, SLTM, TUBA1B, NOP16, SON, RMP64, GNL3L, HNRNPUL1, SYNCRIP, RBM34, PRKDC, EBNA1BP2, RPA2, RPS26, CBX3, TRIM28, TUBB2A, TUBB1, ZFR, NONO, DDX27, NIP7, JUN, PURA, EIF6, SNRPD3, RNPS1, H2AC7, SAFB, PPP1CC, RPL27, RPS13, DDB1, LMNA, ILF3, ADAR, FTSJ3, SMARCB1, CCDC137, PRPH, RPS15, PDCD11, PPAN, DDX18, SUPT16H, PCBP2, NOP58, ALYREF, RTCB, TARDBP, HNRNPA1, OBSCN, HNRNPH1, TWNK, HSPD1, CDH2, SKP1, TP53BP1, DDX39B, PPP1CA, TUBA1A, FMR1, RPL22, RPL35, MAP4, RPL9, SRSF9, ZC3H18, YBX1, XPC, SMARCA5, NUMA1, NOP56, TCF20, HNRNPA3, LAS1L, HNRNPH3, XRCC6, MACROH2A2, RPS5, RPL23A, CLK2, ZSWIM9, ARID2, GAPDH, EIF2B4, RPSA, EEF1G, GNL2, BCLAF1, RPS8, POLR1G, NGDN, HNRNPUL2, SF3A1, DHX9, HNRNPR, C5orf24, NPM1, TRA2B, RPL7, BRWD1, HCFC2, RPL21, H2BC3, BCAS2, AMBP, THRAP3, ZNF638, CCDC86, CHERP, HSPA1L, OAS2, RSL24D1, INA, EIF4A3, HNRNPA1L2, DDX6, SNRPE, RBM39, RPL3, HSPA5, SFPQ, RRS1, H3-4, NOP2, PHF14, HNRNPM, HSPA1A, ACTB, RPS6, NHP2, MATR3, EEF1A1, RSL1D1, KCTD12, SMARCE1, DDX54, PLEC, ZNF512, MCM7, RPLP1, EIF2AK2, SPOUT1, RPL36, H1-5, RBMX, H1-2, RPS18, RPLP2, SRSF10, HSPA9, IMP4, KTN1, RUVBL2, ZCCHC10, SF3B4, YTHDF2, GNL3, BRD7, XRN2, FXR2, RPL13, EIF4A1, TRA2A, DDX5, MEOX2, RPL30, RPS17, GPATCH4, RPS14, ABCF1, AATF, RPL24, SRRM1, VIM, SSRP1, RPL17, HNRNPC, RPL34, PRPF40A, AIMP1, RPS27L, RBBP4, RPL12, TFAM, RFC2, SMARCC2, DDX21, ZFX, RBM14, PHIP, MTA2, RPL31, RRP8, SNU13, SF3B3, SLC25A6, SSR4, PNN, GAR1, RSF1, RPS4X, ILF2, SAP18, RALY, RPS24, H4C1, ERH, RPL15, IGF2BP3, H2AC4, RPL18, IGF2BP1, MBD2, PIP, H1-1, ZNF800, FBL, RPS19, ACTA2, SRSF11, SNRPD2, CEBPZ, RPL6, INCENP, DPF2, TUBB3, EEF1D, DDX50, SMARCD3, TOP2A, DDX47, SRSF7, RPL18A, HP1BP3, CBX5, RPS23, PRDX1, SF3A3, YLPM1, DHX30, BAZ1B, HNRNPF, COIL, GSTP1, SRSF1, EFTUD2, RBM12B, GATA3, RBM6, TUBB4A, SMARCC1, PELP1, SMARCD1, FUS, HDAC1, SRSF4, RIOX1, H1-10, KRR1, HNRNPD, RBM7, EXOSC10, DDX52, TJP2, ARID1A, HNRNPA0, PWP1, RPL38, RPF2, TENT4B, RBM28, RPS15A, DHX15, DDX3Y, SMARCA1, TOP2B, RPS3A, BANF1, ATAD3A, DNAJA3, TUBB4B, RPL28, CLK3, DDX3X, UBTF, RPL37A, CREB1, PHLDA1, BRD9, EWSR1, MRPS7, MRPL11, SF3B1, H2BC1, UBA52, TRPV1, FAU, MRTO4, CHLSN, ECH1, RPL19, HSPA8, RPS10, PARP1, RPS2, SSBP1, REXO4, DDX46, HNRNPA2B1, DRG1, EEF1B2, STAU1, RPL7A, SF3A2, RPS3, PSPC1, RPL11, IGF2BP2, RFC1, NOP10, NKTR, PTBP1, UBAP2L, SNRPA1, RPLP0, MYO1C, MTREX, GLYR1, RPL35A, FXR1, CDC5L, HNRNPCL3, MYEF2, NOC3L, RRP15, RPS25, XRCC5, HNRNPK, C11orf98, RPL29, WRN, DDX17, H2AC1, RPL8, HNRNPL, RPS16, MECP2, PAK1IP1, ZNF326, FARSA, CBX1, NIFK, HNRNPH2, CEBPB, RPL23, PRSS1, SRSF3

Column: NIHMS1519939-supplement-2.xlsx-Supp_Table_1_SCCOHT-1_Proteomic-Unnamed_13
Caption: from SCCOHT-1 nuclear extracts and subjected eluted proteins to mass-spectrometry-based proteomic analysis (Figure 1B, **Supplementary Table 1**)
Genes (349): DDX18, RPL11, HMG20A, EBNA1BP2, ZNF512, NOL6, SNRPD3, NKTR, SON, NHP2, RSF1, PRP4K, RFC2, SNU13, SMARCB1, H4C1, H2BC1, SYNCRIP, HNRNPL, RPL8, RBM14, ACTB, CBX3, RPL35, CENPV, XRCC5, ZCCHC10, USP6NL, EWSR1, GSTP1, H2BC3, GPATCH4, RPS2, DDX47, KNOP1, EEF1D, MAK16, DDX6, EIF6, AMBP, RPL4, PPP1CC, MYEF2, RPS9, MATR3, COL8A2, BRIX1, ZNF280C, RPLP0, EIF4A1, RUVBL2, CHTOP, KDM1A, C11orf98, RBM34, GLYR1, NIP7, DDX41, GAR1, MZT2B, TRA2B, UBA52, SMARCD2, ILF3, LMNA, RPS4X, RPL37A, H1-1, DDX1, RRP8, RPL3, PRKDC, IGF2BP1, FMR1, HNRNPA3, NONO, NOP58, NIFK, HNRNPH3, NOP56, RPS19, TUBA1A, FARSA, NUMA1, DDX17, ACTA2, RIOX1, NOP2, HNRNPCL3, SSR4, TUBB3, C1orf35, TFAM, DKC1, TTF1, XRN2, GNL2, DDX39B, HNRNPK, PGAM5, HSPA8, IGF2BP2, U2AF1, UBAP2L, SLC25A6, HNRNPA2B1, HNRNPA0, SRRM1, VIM, FLNA, ZNF638, RBBP4, RPL19, ZFX, DDX3X, CEBPZ, DDX54, H1-5, H1-2, SF3B1, RPS6, ARID1A, EEF1G, RPL10A, SRSF4, TJP2, BICRA, MRPL11, RPS25, HNRNPD, DDX50, SRSF3, RPS3A, G3BP1, RPL36, RPL23A, RRS1, PDCD11, CKAP4, DDX10, RPS3, RBM39, EIF2S1, RPL6, RPL13, EIF3I, TOP2B, ACSBG2, FBL, UQCRC2, TCF20, MTA2, RPL12, MAP4, TUBG1, NOP16, HNRNPM, RPLP2, NOM1, DHX30, RPL38, RPL29, HSPA1A, UBTF, PWP1, PSPC1, RPL9, SMARCA1, TUBB6, RPS8, PHF14, BRD9, PARP1, TUBB2A, RPL35A, DPF2, RPL15, RPL22, JUN, RPS18, EIF4A3, GPALPP1, RRP1B, RPL5, HNRNPAB, RSL1D1, RPS29, NIBAN2, RPL23, SLTM, DDX5, DDX3Y, ALYREF, RPL30, DDX24, RPL14, HNRNPA1, SSRP1, RPLP1, IMP4, DHX9, MECP2, ZC3HAV1, BRWD1, SSBP1, TUBA1B, HNRNPC, NGDN, TOP2A, IMP3, RPS14, RBM12B, ZNF326, HNRNPA1L2, RPS24, TUBB, PDE6G, RPS27L, RPL18A, SMARCD1, RBM6, HNRNPF, ACIN1, PLEC, TUBAL3, SMARCA5, SAFB, SAFB2, PCBP1, H2AC1, NSD2, RPL26L1, RPS16, FUS, HNRNPU, SRSF1, EEF1B2, RPS23, TRIM28, ERH, RBMX, DDX21, H2AC4, XPC, CLK3, RTRAF, CCDC86, CBX8, RAI1, SRSF10, PRSS1, SRRM2, TRA2A, PCDHGB3, POLDIP3, ARID2, H1-10, FAU, KRR1, RSL24D1, EEF1A1, FXR2, POLR1G, PPP1CA, NOP53, PABPC1, SRSF6, EFTUD2, RPS13, RPS7, HP1BP3, TARDBP, COIL, RPL27, SMARCE1, HSPA9, DDB1, BOP1, ILF2, SNRPE, RPF2, RPL18, PIP, HDAC1, RPS15A, FTSJ3, NUCLEOLIN, CHD2, BCLAF1, SRSF9, TUBB4A, SMARCC2, TRPV1, GNL3, DDX27, RPL27A, RPL31, XRCC6, DDX31, DHX15, FXR1, RPL7, RPS11, NAA50, RPS17, RNPS1, RTCB, AATF, BAZ1B, RPL17, CEBPB, HSPD1, TTN, HNRNPR, PHIP, H3-4, SF3B3, NOP10, NOC3L, RPS10, TUBB1, ECH1, TUBB4B, STAU1, THRAP3, IGF2BP3, CCDC137, SRSF7, TENT4B, SMARCC1, TOMM22, HSPA1L, ZFR, LAS1L, RPL21, SFPQ, GTPBP4, CBX5, PPAN, BICRAL, NPM1, ELAVL1, RBM28, CBX1, RPL24, HNRNPH1, ADAR, RPL7A, SUPT16H

Column: NIHMS1519939-supplement-2.xlsx-Supp_Table_1_SCCOHT-1_Proteomic-Unnamed_17
Caption: from SCCOHT-1 nuclear extracts and subjected eluted proteins to mass-spectrometry-based proteomic analysis (Figure 1B, **Supplementary Table 1**)
Genes (23): SMARCE1, DPF2, SMARCC2, SMARCD3, BRD7, BCL7C, SMARCC1, SS18, ARID1A, ARID2, SMARCA4, SMARCA2, ACTL6A, BCL7A, BICRAL, BICRA, ACTB, BCL7B, SMARCD1, SMARCD2, PBRM1, SMARCB1, BRD9
